Source: Rummagene, which extracts columns of genes from supplementary tables. Genes are given as human symbols even where the study used another organism, and not in the table's order.

Genes (5): GAPDH, NOX4, NOS3, NOX1, CYBB
Column: toxics-08-00049.nxml--Gene
Caption: Madrid, Spain. Primer sequences (Biomedal, Seville, Spain) used in this study are detailed in **Table 1**  The primers used for real-time RT-PCRCol1TGF-β1NOX1NOX2NOX4eNOSGAPDH

Paper: PMC7560282
